Gene lists read by software from the paper's tables and supplementary files (Rummagene). Names were converted to human gene symbols, whatever the organism studied; row order is not kept.

Genes (20): NLRP3 KEAP1 JAK1 ALDOA IRAK4 GSDMD GAPDH GDI2 SLC25A20 ENO1 TFEB STING1 LDHA SHMT2 UBR5 XPO1 MAPK1 TET2 CD274 PKM
Column: v1.xml-Table_1-Target

Paper: PMC13542262
